Paper: PMC5120489 (part 7 of 9)
Gene lists read by software from the paper's tables and supplementary files (Rummagene). Names were converted to human gene symbols, whatever the organism studied; row order is not kept.

Column: 12885_2016_2899_MOESM14_ESM.xlsx-CBS_Amp_Del-Unnamed_164
Genes (1875): JMJD4, DNAJC16, NHLH1, FBXO28, YY1AP1, CACNA1S, PATJ, ESPN, TNFSF18, HORMAD1, DISP1, BCL10, SDC3, DCLRE1B, HPCA, FAM89A, GABRD, NUP133, TRIM67, KLHL20, ATP2B4, C1orf146, SPATA6, FMOD, TMEM53, PSMD4, CD46, C1orf52, MXRA8, PPP1R15B, PGLYRP3, TENT5C, FCMR, DCST2, FLVCR1, BGLAP, MAN1A2, STIL, VANGL1, GJB5, CYP2J2, MNDA, XCL2, DNAI4, GOLPH3L, ASAP3, AMY1C, TAFA3, TDRD10, COA6, JAK1, ERRFI1, TOR1AIP1, YIPF1, TCHH, ZNF648, PLPP3, PINK1, MMACHC, SPEN, PPP1R8, NR1I3, NOS1AP, ITPKB, H2AC19, MRTO4, FOXE3, ERMAP, USH2A, LRRC40, HSD11B1, KIF17, OR4F5, UBXN11, HES5, GNG12, DMAP1, LRRC47, ATP1A2, DCST1, RGS8, TEDDM1, OR2T12, ROR1, DNALI1, TMEM222, HSPA6, SLC2A1, RLF, CDCA8, CPTP, TMEM59, TPR, ENO1, TRMT13, CRNN, ADIPOR1, CEP104, KLHDC9, SOAT1, ACKR1, RABGAP1L, TAF12, WNT4, FAM131C, ITGA10, CD1E, GJA5, CORT, COL24A1, C1orf198, EVI5, SHC1, DMBX1, APCS, TNFRSF4, B3GALT6, NASP, DDOST, FMO2, SDCCAG8, PLK3, ZMYM4, F11R, MCOLN3, FNBP1L, ACADM, ANGPTL3, CEP170, SLC26A9, SERBP1, CNIH3, FCER1A, FBXO44, TCHHL1, SYF2, OR2T8, RNASEL, PKLR, IFNLR1, ENTREP3, LMO4, RSBN1, CSF3R, APH1A, COG2, SORT1, ENAH, RGS13, DR1, OSBPL9, CELA3A, LRRIQ3, AMY2B, NFIA, ADAMTSL4, HRNR, CCDC28B, RGS5, S100A2, MPZ, PIAS3, KCNH1, IFI44L, MUC1, DIRAS3, LIN28A, TTF2, AGTRAP, LPGAT1, KLHL21, MEGF6, PEX11B, CR1, CAPN9, ICMT, SRSF11, OR2T27, DNASE2B, CACYBP, CD244, TMEM51, METTL18, PANK4, LCE5A, ATAD3C, LCE1F, HDGF, GSTM5, ARL8A, CHD5, GPA33, SLAMF9, CHML, SELENON, TOMM40L, S100A10, GPR37L1, LCE3A, LEFTY1, ANXA9, METTL25B, F13B, SHE, NADK, SF3A3, CCDC181, HSD3B2, BCL9, PTGS2, TINAGL1, SLC16A1, TNN, OR6K2, FOXJ3, GOLT1A, CIMAP3, GSTM1, NUDT17, TAL1, OR10K1, PARP1, RCAN3, PTPRC, OR2W3, IGSF21, SH2D5, EVA1B, FCGR2C, MAN1C1, MRPL37, VHLL, SRSF4, SLC30A10, TRIM33, MOB3C, PRDX1, HCRTR1, SV2A, SRGAP2, CNKSR1, PGBD2, NHSL3, JUN, PTCH2, PGBD5, PLOD1, ZNHIT6, HES3, LRRC8B, CDK11B, RNF207, OR2M7, CDC14A, PIGV, LRRC42, PER3, SLC45A3, S100A1, TMEM240, PRAMEF10, THEMIS2, OR2B11, CCDC24, TRIM46, SPAG17, TNFRSF18, PLCH2, RASSF5, LCE3D, TMCC2, EXO1, ZNF697, SYDE2, MAGI3, MEAF6, PIK3R3, KCNK1, COL8A2, TRAF3IP3, KLHL12, RO60, DEGS1, RBM15, ZSWIM5, GATAD2B, PCSK9, TARDBP, HIVEP3, PIGR, WNT9A, GPR3, IL23R, SLC25A44, RPE65, ZMYM1, RUMY2, OR2T35, APOBEC4, WASF2, C1orf174, EDN2, PPFIA4, IKBKE, KLHDC8A, OR2L2, CCDC17, RBBP5, PRAMEF15, ATF3, CD52, SLAMF1, TGFBR3, CTSK, SCAMP3, CYP4A11, ZBTB7B, LPAR3, FUBP1, RGS4, TNNI1, PNRC2, STRIP1, GRIK3, DFFB, TOMM20, FCRL3, SLC30A7, BARHL2, C8B, SLC6A9, AGL, IGSF8, RCC2, TARBP1, DNAH14, AK5, MFAP2, DHCR24, UCHL5, C1orf115, GADD45A, SEC16B, SH3GLB1, MAPKAPK2, CFHR2, CRB1, MCL1, AKR7L, MAP1LC3C, VAV3, THEM5, SSBP3, ST6GALNAC5, MRPL20, DRAM2, SNIP1, PAX7, C1orf50, LCE1A, SELENBP1, NID1, HTR6, SELP, SYT6, CZIB, TADA1, GBA1, C1orf53, PSMB4, ISG20L2, TTLL10, SYT11, CAMK2N1, ADGRL2, ECM1, FNDC5, PDPN, FBXO6, PRPF3, CLCN6, LCE1D, G0S2, OR2T11, PGD, SELE, ATP8B2, NBPF11, TACSTD2, PRXL2B, USP1, GRHL3, SEC22B, LUZP1, WRAP73, LCE3B, C1orf35, LAPTM5, CATSPER4, MTOR, LGR6, MICOS10, PDZK1IP1, AGBL4, SNX7, IL6R, KDM5B, ELOA, FCGR2B, ATP1A4, FCGR3A, LGTN, PRAMEF1, DENND2C, PTAFR, IQCC, SLC2A7, MYCL, GJA4, CR1L, NIBAN1, NBPF1, ARHGEF11, S100A6, GSTM2, AMY2A, OR2T4, C1orf87, PDC, ASH1L, RFX5, BRINP2, CDC42BPA, DUSP23, SNX27, DDAH1, BLZF1, MROH7, TXNIP, LCE2D, CDC7, LHX4, PPM1J, CFAP57, GNAT2, MYOG, VASH2, FMO1, RAB29, S100PBP, PROK1, PLXNA2, KIAA2013, DVL1, GBP2, KDF1, PYCR2, ADAM15, SLC25A34, SLC71A1, CERS2, SNRPE, H2AC21, PTPN14, SASS6, KCNJ10, RSRP1, TMEM201, SLFNL1, ESRRG, ARHGEF16, MIGA1, LEPROT, WDTC1, HMGN2, TSNAX, HNRNPR, UTP25, CDC73, CELA2B, CALML6, IFI16, BRINP3, C1orf116, GJB4, KCNJ9, PBXIP1, MAEL, SLC35E2B, LCE2C, IFI6, CADM3, HSPB7, OR4F16, LCE2B, CEP350, SSU72, GON4L, DENND4B, PTPN7, GPBP1L1, MNMIP1, OLFM3, MRPL24, AGRN, GLRX2, RBP7, OR6Y1, CKS1B, S100A7A, LEFTY2, PODN, COL9A2, OR4F3, OR4F29, CDKN2C, NBPF10, ZBTB37, CFHR3, ZNF669, RPS8, USP48, DENND2D, PLA2G5, PSMB2, VWA1, ADSS2, AURKAIP1, DCAF6, VAMP4, RXRG, PCNX2, KCND3, RHBG, NSL1, H3C14, WDR3, C4BPB, TIPRL, CCNL2, SDE2, ATP6V1G3, ISG15, OAZ3, CLK2, DMRTB1, STMN1, OR14A16, PROX1, OR2T10, RBM8A, ACBD6, OR10K2, P3H1, C1orf21, PRKAA2, DPT, OR2L8, CDC42SE1, OSCP1, OPN3, SPRTN, ZZZ3, AHCTF1, SLC60A1, ATG4C, SLC1A7, VPS72, MUL1, ELK4, FPGT, SUCO, KIF2C, NIPAL3, PI4KB, MTARC1, VAMP3, ID3, SLC44A3, F5, AKIRIN1, CD34, WLS, RAP1GAP, GARIN4, HNRNPCL1, H2BC21, ZBTB18, S100A11, SEMA4A, NVL, LBR, GPHRB, EDEM3, PBX1, ZNF672, DDX59, TCEANC2, SLC41A1, DRC8, KDM4A, ANKRD45, PGM1, TRAPPC3, COL11A1, E2F2, TSSK3, NPR1, NUAK2, OR2M4, SPSB1, RXFP4, MAP10, HHAT, KCNA2, CTH, BOLA1, WDR64, RPL5, HSPG2, MYSM1, KDM1A, LRRC41, SLC35A3, CENPL, UBL4B, C1orf122, SLAMF8, TPM3, TMEM61, NOTCH2, DHDDS, RCSD1, LINGO4, LCE1E, IVL, MATN1, OTUD3, TMEM79, GPR153, IPO9, YOD1, USP24, CEPT1, CNTN2, QSOX1, LCE1C, ALX3, SPTA1, COPA, ST6GALNAC3, ARHGEF19, MUTYH, CAMK1G, ARV1, SLC16A4, ATAD3A, ZNF593, ACTN2, CHI3L1, ERI3, BEND5, ZMYND12, CSF1, CYP4X1, BCAN, CROCC, IARS2, MAD2L2, SESN2, SYCP1, DESI2, RPS6KC1, OR2G3, ZNF695, PABPC4, FCRL5, CAPN2, PRKCZ, DMRTA2, PYHIN1, MARCKSL1, FAM151A, EXOSC10, SYNC, B4GALT3, LAMTOR2, SCP2, VCAM1, TOR1AIP2, IBA57, USF1, DUSP12, STX6, AJAP1, LRIG2, WARS2, PCP4L1, GUCA2A, PSRC1, RIT1, RHCE, FCRLB, MYCBP, KCNC4, METTL13, KANK4, PPP1R12B, LELP1, ZNF683, PMVK, SCNN1D, LAMB3, ZBTB48, MTR, CDA, TEKT2, MPL, RAVER2, HMGB4, TSACC, CHRM3, ACTL8, SPATA1, GNAI3, DRAXIN, SDHC, RABGGTB, DISC1, REG4, ASPM, KCNAB2, FHL3, TP73, TGFB2, GPATCH3, B4GALT2, SLC35F3, TUT4, RWDD3, GLUL, RAB3B, EXTL1, EIF2B3, FUCA1, CLCC1, ADAM30, ZFP69B, ARF1, AMPD2, TMED5, UBE2Q1, SMCP, REN, UTP11, PRRX1, ADGRB2, HEATR1, MFSD2A, TRIM63, MAP3K6, GNG4, PIP5K1A, RNF220, C1QA, MINDY1, KLHDC7A, EXOC8, OXCT2, DFFA, OR2AK2, NOL9, ABCA4, TTC24, OR2G2, CLCA4, OR2G6, EPB41, ALPL, DYNLT4, CD1B, NCF2, TMEM81, S100A9, AADACL4, WDR77, ACAP3, DYNLT5, PLEKHO1, DAP3, GPR61, S100A8, C1QC, NEK7, DNM3, SHCBP1L, LRIF1, PLA2G2F, SCNM1, PRDX6, CASP9, EXO5, TARS2, DUSP10, CDC20, OR10J1, SLC19A2, CTBS, LMNA, SWT1, CTSE, FIRRM, CASZ1, BTG2, RASAL2, SPRR1A, LEMD1, HAO2, PMF1, CIMAP2, ELAPOR1, RPS6KA1, NFYC, TRAF5, OR2T2, SYTL1, PIGC, TSPAN2, GSTM4, SMYD2, PUM1, BSDC1, SH3BP5L, WNT2B, PPIE, CELA3B, UROD, PRSS38, MED8, AMY1B, SH3BGRL3, NPPA, TTC13, POU3F1, ZNF691, H2AC20, OR1C1, FGR, FCGR3B, C1orf105, ATP6V0B, UBE4B, MED18, MGST3, C1orf56, RD3, RRP15, KLF17, RGS16, CR2, PADI2, NUP210L, INSL5, OMA1, PRAMEF19, MEF2D, ZNF436, UBR4, GLMN, RPF1, ANKRD13C, FCRL4, OR2L13, ZFP69, LRRC7, OR2T34, GALE, MIXL1, PARS2, FBLIM1, RNF115, H4C15, OR10Z1, ARID1A, SVBP, SHISA4, KIRREL1, B3GALT2, ZBTB41, ADGRL4, ZBTB8A, ZFYVE9, DAB1, SRP9, RC3H1, TENT5B, SLC27A3, SERTAD4, ATXN7L2, SPRR2G, BTF3L4, EXTL2, KYAT3, CNST, GBP4, GJA9, MMP23B, CCN1, LCK, TCEA3, ALDH4A1, NECAP2, TMEM167B, ASTN1, NEK2, PSMA5, YARS1, PITHD1, ORC1, CFH, XPR1, CLDN19, SLAMF6, POGK, EPHX1, PLA2G2C, GGPS1, GPX7, CD1D, CFHR5, S100A13, SPATA46, TMEM54, UBIAD1, PARK7, CRTC2, PKP1, PADI1, SERPINC1, CFAP141, LEPR, CLCA1, CTPS1, AIM2, KCNK2, NSUN4, MORN1, SPRR2E, PIGK, C1orf74, ZBTB17, ST7L, FAF1, DENND1B, GBP6, LZIC, HFM1, NTRK1, NEXN, SF3B4, RBBP4, ZNF496, IER5, CD160, PRAMEF4, RAB42, HAPLN2, PPIAL4A, CRP, GDAP2, C1orf216, COQ8A, PRAMEF7, TIE1, NDUFS5, RHEX, SAMD11, LTAP1, SPRR2F, TBX15, UBXN10, GJB3, PACC1, CCDC190, GBP7, SNAPIN, TRMT1L, THAP3, FAM167B, PSEN2, GPR88, AGO4, H3C15, ALG6, ODF2L, DNTTIP2, IGSF9, C1orf94, ERICH3, ZMPSTE24, TRIM58, RNF11, CFHR1, SMPDL3B, CELA2A, ARHGAP30, UHMK1, TMCO4, RORC, KIF14, ARID4B, PTP4A2, PDE4DIP, PADI3, TPRG1L, CSMD2, KIAA0319L, C1orf141, ACOT7, CPT2, AQP10, OR2T29, RIMS3, SOX13, MSTO1, LRRC52, LMOD1, FMO3, TEX35, RUNX3, EPHX4, POGZ, LHX9, WDR26, PKN2, MROH9, HECTD3, TNFRSF9, SERINC2, LCE3C, TAF13, TUFT1, XKR8, S100A12, TLR5, SYT14, ATP5PB, ACOT11, FAM163A, RYR2, RHOU, GNPAT, DCAF8, YRDC, ITGB3BP, AHDC1, SLC25A24, INTS3, NAV1, TYW3, TAS1R3, SLC35D1, NEGR1, LRRC39, RNPC3, H3-3A, STPG1, PRRC2C, DHRS3, COX20, CAPZA1, TP53BP2, OR2M5, ELOVL1, ACP6, DHX9, SCCPDH, DARS2, KLHL27, SMIM12, PEAR1, CNN3, OR2M2, ZNF362, CYB561D1, GMEB1, KHDC4, PRMT6, IFI44, SRSF10, ITLN1, SFT2D2, CA14, NPPB, LDLRAD2, FSAF1, RAB13, LENEP, CTRC, ETV3L, SMYD3, CDC42, NENF, TMEM125, SZRD1, C8A, IFT25, GPN2, SETDB1, EPHA2, OR14K1, RPAP2, SRARP, ARHGAP29, OR10X1, DBT, CSRP1, RALGPS2, KPRP, MTF2, IL24, TRIM62, PRAMEF13, PRAMEF2, MR1, OR6N1, ATP1A1, UTS2, NKAIN1, MTF1, MTARC2, IL20, LAMTOR5, FBXO2, MACF1, CD1C, TMOD4, TM2D1, RHBDL2, TAS1R1, SCYL3, ARHGEF10L, GSTM3, DPH5, OR2T33, CMPK1, OR2T3, HP1BP3, FAAP20, EFNA1, CLSTN1, PTBP2, TBX19, C4BPA, PRAMEF14, CASQ2, DSTYK, ZNF644, NGF, EMC1, CD48, MASP2, BTBD8, GIPC2, TNFRSF1B, GNG5, UFC1, CPLANE2, LCE3E, ZNF692, FAM43B, LY9, SLC30A1, GNB1, PFKFB2, RCC1, TRIM17, PTGFR, ACTA1, MYBPHL, CYB5R1, GFI1, SFN, TMEM234, VN1R5, HSD3B1, RERE, PEF1, ZSCAN20, BRDT, MKNK1, STUM, LCE1B, OBSCN, RSPO1, RPS27, CLSPN, ITLN2, HMGCL, PLEKHN1, SSX2IP, CD53, GCLM, SLC6A17, HAX1, BCAS2, UBAP2L, AK2, RBM34, GUCA2B, MMEL1, HOOK1, VSIG8, TDRKH, LRP8, VANGL2, KCTD3, CAMTA1, MLLT11, TAF5L, OR6N2, H2AC25, MYOM3, PIGM, TNFRSF25, CD58, PRAMEF9, CYP4A22, IQGAP3, MIIP, TIPE2, S100A16, LAX1, S100A5, AIDA, MIER1, KLHL17, CHI3L2, RER1, NDUFS2, PRUNE1, KIF1B, NBPF20, AXDND1, PRDM16, LIN9, EFNA3, ZNF326, NPHS2, SKI, FH, FLG2, NCSTN, DISP3, OPTC, XCL1, ALDH9A1, EFCAB7, TBCE, C1QB, RRAGC, BCAR3, CREG1, TMCO1, CLCNKB, ADORA3, ARTN, SPMIP3, KHDRBS1, COLGALT2, GJA8, CLCNKA, CCT3, RGS7, PLA2G2E, C1orf54, TRNAU1AP, PHF13, GPR25, MTMR11, CATSPERE, PRDM2, ZNF124, PRPF38B, PEX19, CFAP126, TMEM52, SRM, GREM2, TAGLN2, MECR, DEDD, STXBP3, MANEAL, FGGY, CASQ1, ZP4, STX12, SPRR2B, TMEM200B, PTGFRN, ZDHHC18, PPP2R5A, EPHA8, EFHD2, CD101, LRRC8D, PAFAH2, KCNT2, OR2L3, LAMC1, MOV10, H2BC26, LSM10, TNR, NDC1, TATDN3, GPATCH2, PLD5, AVPR1B, KIAA1614, ANGPTL7, GPR137B, RGS1, NES, HHIPL2, CD247, TMCO2, TOE1, ANGPTL1, RNF19B, DLGAP3, CYP4Z1, HCN3, MIA3, ATP5IF1, NUCKS1, CRABP2, COA7, KRTCAP2, MYOC, ANP32E, LYPLAL1, ODR4, SMG7, MACO1, SLC66A1, CACNA1E, NRAS, UBE2J2, BEST4, PAQR7, CENPF, UBE2T, SFPQ, GUK1, HDAC1, ARPC5, INKA2, LMX1A, TMEM39B, ATPAF1, NAXE, OR2T6, OLFML2B, PPOX, CD84, AMIGO1, SNRNP40, MAGOH, ADPRS, AKT3, CIROZ, TNNI3K, PRAMEF8, HIPK1, LDLRAP1, FAM78B, GPSM2, EGLN1, EPS15, TLCD4, AGO1, SRRM1, CHIT1, FYB2, EIF3I, TOR3A, COL16A1, RAP1A, FAAH, MIB2, UBE2U, SLC45A1, FLAD1, CHTOP, GBP3, CHIA, EIF4G3, MTHFR, ADAR, PAPPA2, BMP8B, AIRIM, DPH2, BROX, FAM110D, MPZL1, EPS8L3, NCDN, LRRC71, NFASC, CDCP2, PRAMEF18, SPATA17, EFNA4, DDR2, ATP1B1, RPRD2, H6PD, RNPEP, OR11L1, ADORA1, CCDC27, HES4, APOA2, TMEM50A, SDHB, DPYD, SUSD4, CAP1, HLX, LAD1, ZNF687, CSDE1, AKNAD1, CFHR4, CELF3, HMGCS2, ELF3, DCDC2B, TIMM17A, MTFR1L, DNAI3, GPHRA, GPR157, RGS2, VTCN1, PPCS, OVGP1, MSH4, OR10J5, CAMSAP2, PDZK1, PIK3CD, PRCC, PRAMEF5, GJC2, HYI, CTNNBIP1, OR6K3, ANGEL2, NRDC, OR14C36, TAF1A, KIF26B, OR2T1, CD1A, LGALS8, PHGDH, MDM4, PLPPR5, NOC2L, ZBTB40, NECTIN4, EYA3, AADACL3, PALMD, ZNF281, S100A3, UAP1, SELL, LHX8, NBPF14, PM20D1, RNF186, BPNT1, A3GALT2, TNFSF4, SPRR2A, AGO3, SIKE1, USP33, BMP8A, NT5C1A, CCDC18, NR5A2, TTC4, PTGER3, ZNF670, RGS18, HNRNPU, RHD, FMN2, RTCA, OTUD7B, CD2, ZMYM6, PAQR6, TXLNA, TDRD5, DNAJC8, PLPPR4, CFAP107, WDR47, JTB, FCRLA, ELAVL4, ILDR2, AKR7A2, BSND, FAM20B, TAS1R2, FCRL1, MARK1, MYBPH, PLEKHG5, TXNDC12, KIFAP3, OR2M3, POLR3C, FBXO42, PIK3C2B, CRCT1, PADI6, INTS11, NBPF15, THBS3, CD5L, ABCB10, NCMAP, TSLIG1, CC2D1B, H3-4, SLC50A1, SPRR3, CTSS, SCMH1, SLC44A5, OR14I1, ECE1, ACTRT2, RAB3GAP2, HJV, HEYL, MRPS21, ILF2, MAST2, PTPN22, SLC5A9, AKR7A3, INSRR, FCRL6, FAM76A, ZC3H12A, TSPAN1, SPRR4, CITED4, IL12RB2, H2BC18, CA6, RIMKLA, POLR3GL, GBP5, CELSR2, TNFRSF14, ETV3, OR13G1, ST3GAL3, TFAP2E, ZYG11B, RNF2, PADI4, GORAB, SPOCD1, ZRANB2, CCDC185, SAMD13, MRPS15, PHTF1, PUSL1, RGL1, IVNS1ABP, LCE2A, SSR2, TMEM63A, RGS21, CD164L2, SLC25A33, TNFRSF8, CAPZB, SDF4, IGSF3, IGFN1, NBPF3, S100A14, CEP85, DPM3, DDI2, TSHB, ANKRD35, FASLG, THEM4, STK40, NME7, CNIH4, NUF2, LRRC8C, CYP4B1, CTTNBP2NL, YTHDF2, KCNA3, RPA2, ASB17, TSEN15, GCSAML, FOXD3, RPL22, RCOR3, IRF6, C1orf162, UQCRH, RABIF, OLFML3, EDARADD, HENMT1, HTR1D, KTI12, DTL, TTC22, SPRR2D, AUNIP, SH2D1B, TTLL7, KCNQ4, CFAP74, ARNT, SLC39A1, PRKAB2, ZNF684, NLRP3, AMPD1, OR10T2, TTC39A, RUSC1, TMEM82, FCGR1A, ARHGEF2, C1QTNF12, PDIK1L, LCE4A, TESK2, MRPS14, LDLRAD1, DIO1, LIX1L, VPS13D, NBL1, TMEM9, SNAP47, INPP5B, PPT1, PRPF38A, SYPL2, SPRR1B, GLMP, GBP1, AKR1A1, DIPK1A, CGN, PRELP, PHACTR4, C1orf159, FDPS, MAP7D1, NIT1, RAB25, CLIC4, SH2D2A, TRIM45, IL10, PLA2G2A, FCER1G, LYPLA2, GPR52, FMO5, L1TD1, PRKACB, S100A4, ATF6, NR0B2, BNIPL, PEX14, FNDC7, IRF2BP2, LYSMD1, MRPL9, GTF2B, ERO1B, PRG4, PPIH, SPATA21, CREB3L4, CNR2, INTS7, HPDL, TRIM11, PHLDA3, SLC9C2, AGMAT, SZT2, UBQLN4, KMO, SLC30A2, SLC22A15, KIF21B, ECHDC2, PTPRF, URB2, NMNAT2, WNT3A, SLAMF7, CRYBG2, GPATCH4, PEX10, EPHB2, AMY1A, RAD54L, OPRD1, RHOC, FRRS1, TMEM69, SYT2, FABP3, GNL2, IPO13, YBX1, SLC2A5, EPHA10, MAB21L3, MCOLN2, RPL11, THRAP3, PLA2G4A, SLC9A1, ENSA, HPCAL4, LRRN2, HSD17B7, NPL, ADAMTS4, ZCCHC17, BCL2L15, TMEM183A, SMAP2, DEPDC1, CLCA2, ZC3H11A, FOXD2, FCGR2A, CCSAP, MEX3A, COP1, FMO4, DNAJC11, ACBD3, PDE4B, MTX1, OR10R2, PRAMEF20, ADCY10, ALG14, EFCAB14, ANKRD34A, PLA2G2D, MPC2, HS2ST1, CDK11A, S100A7, INAVA, C1orf210, PFDN2, IL19, IL22RA1, OR6K6, DNAJC6, CFAP45, DYRK3, NTNG1, CHRNB2, VPS45, PEA15, OR6F1, EPRS1, MRPL55, PRAMEF17, PYGO2, ATAD3B, GLIS1, AP4B1, KCNA10, F3, RAB4A, BATF3, CDK18, LAMC2, H4C14, FCN3, CHD1L, CD55, FCRL2, NMNAT1, NPHP4, PTPRU, OR2T5, GALNT2, LYST, KISS1, FLG, NTPCR, TFB2M, KPNA6, USP21, AHCYL1, PLEKHM2, ZNF678, TNNT2, NHLH2, ATP13A2, ETNK2, HMCN1, UCK2, LURAP1, ABL2, MFN2, CIART, PGLYRP4, SGIP1, POMGNT1, PRAMEF6, HES2, SMG5, PRAMEF12, SEMA6C, B3GALNT2, POU2F1, KNCN, EBNA1BP2, AGT, PHC2, TRIT1, EEIG2, DDX20, OR2C3, GPR161, DNAJB4, H2AC18, NUDC, ABCD3, PLEKHA6, DOCK7, CRYZ, SIPA1L2, KCNN3, CACHD1

Column: 12885_2016_2899_MOESM14_ESM.xlsx-CBS_Amp_Del-Unnamed_166
Genes (149): ABCA4, WLS, F3, ZNHIT6, GIPC2, COL11A1, PKN2, PRMT6, ADGRL2, ODF2L, LRRIQ3, TRMT13, GBP5, LRRC8C, C1orf146, EPHX4, GBP1, BCL10, DDAH1, ST6GALNAC3, ACADM, SSX2IP, SLC25A24, GBP7, GFI1, DIPK1A, DR1, DNAI3, VCAM1, AMY2B, TMED5, AMY2A, PTGER3, BTBD8, CCDC18, FUBP1, AGL, CTH, SLC35A3, AMY1A, SYDE2, CDC14A, PTBP2, FNBP1L, CLCA1, CRYZ, LMO4, SAMD13, CLCA2, PLPPR4, RPE65, LRRC8D, ARHGAP29, TNNI3K, BRDT, RABGGTB, PALMD, SASS6, SERBP1, OLFM3, GNG12, ANKRD13C, ZZZ3, DBT, SNX7, ZNF644, HS2ST1, DNAJB4, SLC44A5, VAV3, NEXN, USP33, AMY1B, LRRC39, GBP3, COL24A1, RPL5, EXTL2, DIRAS3, GCLM, AMY1C, CNN3, TLCD4, ADGRL4, LRRC8B, SH3GLB1, RPF1, SPATA1, GNG5, DEPDC1, C1orf52, LRRC7, MSH4, PTGFR, BARHL2, CLCA4, DPYD, ABCD3, GBP6, GBP2, SLC71A1, GPR88, TGFBR3, FPGT, MCOLN3, KYAT3, IFI44L, NEGR1, FRRS1, ZRANB2, DNTTIP2, MTF2, GLMN, CCN1, TYW3, RNPC3, SLC44A3, LPAR3, ZNF326, SLC30A7, CTBS, IFI44, TTLL7, ASB17, RWDD3, RTCA, DPH5, GTF2B, ST6GALNAC5, PIGK, ERICH3, GADD45A, LRRC40, NTNG1, MIGA1, AK5, LHX8, HFM1, SRSF11, ALG14, EVI5, GBP4, DNASE2B, BCAR3, PRKACB, MCOLN2, RPAP2, PLPPR5, CDC7

Column: 12885_2016_2899_MOESM14_ESM.xlsx-CBS_Amp_Del-Unnamed_167
Genes (188): ATP5PB, DENND2D, DRAM2, DNAJB4, ADGRL4, LPAR3, MYBPHL, GBP6, CEPT1, SLC71A1, GCLM, KYAT3, HENMT1, DR1, F3, CHIA, PKN2, RPL5, AHCYL1, GPR88, SNX7, ALX3, UBL4B, PRMT6, STRIP1, BCAR3, IFI44L, PSRC1, HS2ST1, RPF1, LRRC8D, PTGFR, ST6GALNAC5, KCNC4, COL24A1, LRRC8B, AGL, EEIG2, GSTM5, KCNA3, SLC30A7, ABCD3, ZNF644, GTF2B, GBP3, ADGRL2, CNN3, DBT, GNG5, SASS6, DPH5, CLCC1, SLC35A3, ELAPOR1, AK5, IFI44, NTNG1, AMY1C, GBP4, EXTL2, LRRC39, SLC16A4, INKA2, TLCD4, SH3GLB1, VCAM1, ASB17, MIGA1, CTBS, EPS8L3, PROK1, SLC25A24, TAF13, PTBP2, GSTM1, CYB561D1, AMY1B, KCNA10, DNAI3, CLCA4, ZNF326, ADORA3, PRKACB, AMY2B, GBP7, SLC6A17, SPATA1, RBM15, CCN1, TTLL7, AMY2A, PIGK, DDAH1, GNAI3, CDC14A, C1orf52, MTF2, MCOLN2, GIPC2, ARHGAP29, CELSR2, DDX20, EPHX4, CD53, FUBP1, GBP2, DIPK1A, OLFM3, BTBD8, BCL10, RAP1A, LRIF1, ABCA4, GPR61, FRRS1, TMEM167B, MSH4, RABGGTB, RTCA, BARHL2, ST6GALNAC3, RNPC3, WDR77, SLC44A3, GFI1, PLPPR5, C1orf162, GBP5, LRRC8C, CIMAP3, TMED5, FNDC7, TGFBR3, CLCA2, C1orf146, LMO4, GSTM3, SYPL2, ZNHIT6, ATXN7L2, OVGP1, AKNAD1, CTTNBP2NL, RWDD3, PSMA5, FNBP1L, PALMD, CLCA1, NEXN, AMIGO1, AMY1A, MCOLN3, CDC7, SSX2IP, GSTM2, GLMN, TRMT13, EVI5, PRPF38B, CHI3L2, CSF1, ODF2L, BRDT, GNAT2, SORT1, KCND3, RPAP2, GBP1, SAMD13, GSTM4, VAV3, PLPPR4, WDR47, AMPD2, GPSM2, HFM1, USP33, CCDC18, DPYD, COL11A1, LAMTOR5, STXBP3, DNASE2B, ALG14, KCNA2, SYDE2, ZZZ3, DNTTIP2

Column: 12885_2016_2899_MOESM14_ESM.xlsx-CBS_Amp_Del-Unnamed_168
Genes (25): VCAM1, DBT, SLC71A1, RNPC3, DPH5, FRRS1, LRRC39, OLFM3, AMY1A, GPR88, CDC14A, EXTL2, AMY1B, AMY2B, TRMT13, SLC35A3, AMY1C, SLC30A7, AGL, PRMT6, AMY2A, COL11A1, RTCA, SASS6, PALMD

Column: 12885_2016_2899_MOESM14_ESM.xlsx-CBS_Amp_Del-Unnamed_170
Genes (20): OR10T2, CD5L, CD1E, CD1A, OR10K1, CD1B, FCRL5, OR10R2, OR10Z1, CD1D, OR6Y1, CD1C, ETV3, FCRL4, OR10K2, FCRL1, OR10X1, FCRL3, FCRL2, KIRREL1

Column: 12885_2016_2899_MOESM14_ESM.xlsx-CBS_Amp_Del-Unnamed_172
Genes (17): BRINP3, RGS1, PLA2G4A, PTGS2, RGS21, ODR4, B3GALT2, UCHL5, RGS2, RGS18, GLRX2, RGS13, PRG4, PDC, RO60, TPR, CDC73

Column: 12885_2016_2899_MOESM14_ESM.xlsx-CBS_Amp_Del-Unnamed_173
Genes (24): DENND1B, ZBTB41, RO60, C1orf53, NEK7, CRB1, B3GALT2, CFHR5, NR5A2, ASPM, ATP6V1G3, CFH, UCHL5, CFHR2, LHX9, PTPRC, GLRX2, CFHR4, CFHR1, RGS2, KCNT2, F13B, CDC73, CFHR3

Column: 12885_2016_2899_MOESM14_ESM.xlsx-CBS_Amp_Del-Unnamed_177
Genes (7): LRRTM4, REG1B, REG1A, CTNNA2, LRRTM1, REG3A, REG3G

Column: 12885_2016_2899_MOESM14_ESM.xlsx-CBS_Amp_Del-Unnamed_181
Genes (304): ZC3H8, NUP35, DYNC1I2, KCNJ3, TFPI, KIF5C, GCG, FBLN7, HOXD9, CKAP2L, TFCP2L1, FRZB, SPC25, GORASP2, FAP, ABCB11, TMEM87B, ANKRD44, ASNSD1, ZRANB3, CCDC93, ERMN, COQ10B, ATP5MC3, AMER3, HNMT, RBM45, CXCR4, ITGB6, KLHL41, PRKRA, POTEF, DCAF17, PTPN4, NOSTRIN, WDSUB1, BAZ2B, MYO7B, SCN3A, SLC4A10, TMEM163, CACNB4, RIF1, ANAPC1, PPIG, IL36G, IL37, STK17B, RAPGEF4, POLR1B, GPR39, ACVR2A, EN1, IL38, BCL2L11, CDCA7, NEUROD1, SSB, G6PC2, NIFK, SLC20A1, RBM43, IFIH1, RALB, SLC25A12, PKP4, TTC21B, DAPL1, MYO1B, POLR2D, TANK, TTN, MAP3K2, HOXD11, DUSP19, DPP10, EVX2, PLEKHA3, SCTR, LIMS2, TMEM177, R3HDM1, FOXD4L1, ZC3H15, MARCO, COL3A1, MERTK, MAP3K19, MTX2, PLEKHB2, ZC3H6, PPP1R1C, PDE11A, IL1B, CCDC74B, RAB3GAP1, GULP1, SP3, HOXD10, ACVR1, TUBA3E, HIBCH, FAM171B, CHRNA1, ZNF385B, HOXD8, WDR75, HSPD1, GPR17, WIPF1, PMS1, DPP4, PGAP1, HOXD4, DHRS9, STAM2, HECW2, METAP1D, NAB1, TTL, CERS6, CFC1B, RFTN2, QTMAN, NXPH2, CNTNAP5, GALNT5, SESTD1, HSPE1, HAT1, ORMDL1, CYTIP, BBS5, UPP2, TSN, NEB, TNFAIP6, SPOPL, MGAT5, MCM6, GLS, GLI2, CCNT2, XIRP2, KLHL23, MZT2A, GRB14, METTL8, EPB41L5, NMI, DBI, SLC39A10, PTPN18, STAT1, STEAP3, FASTKD1, INHBB, GPR155, ANKAR, CAVIN2, IL1A, TUBA3D, HS6ST1, ZEB2, PSMD14, GCA, PJVK, GPD2, ITGA6, CFAP221, MOB4, STAT4, SP5, STK39, CFC1, RAB6C, COL5A2, B3GALT1, IL36A, PLA2R1, MMADHC, DNAJC10, KCNH7, CCDC148, CCDC141, SAP130, PHOSPHO2, ZNF804A, PDE1A, TLK1, PROC, CCDC74A, ARL6IP6, DLX1, LNPK, LRP1B, GPR148, ZSWIM2, UGGT1, NCKAP1, LY75, CERKL, PRPF40A, CHCHD5, UBR3, UBE2E3, BIN1, MBD5, ITPRID2, ARHGEF4, GTF3C3, MYO3B, NCKAP5, SCN2A, DNAH7, GALNT13, MAP3K20, LYPD1, C2orf66, UBXN4, SF3B1, TMEFF2, SCN9A, VMA22, HOXD3, SLC40A1, INPP1, ORC4, THSD7B, RND3, AGPS, RABL2A, GALNT3, ACMSD, DDX18, FIGN, HOXD1, OLA1, IMP4, TBR1, CYBRD1, INSIG2, NR4A2, HOXD13, EPC2, RPRM, IL36B, HNRNPA3, HOXD12, MSTN, DARS1, AMMECR1L, LCT, IL36RN, FKBP7, SCRN3, NABP1, POTEE, MZT2B, ARHGAP15, ZNG1B, RBMS1, LYPD6, ITGAV, SLC38A11, IWS1, COBLL1, DLX2, CLASP1, SLC35F5, NFE2L2, ARL5A, ITGA4, PDK1, METTL5, C1QL2, ATF2, KYNU, ACVR1C, CSRNP3, FMNL2, CD302, ACTR3, SCN7A, CALCRL, GAD1, SFT2D3, PAX8, OSBPL6, TANC1, OSGEPL1, CYP27C1, CHN1, IL1RN, SMPD4, GYPC, MARCHF7, PSD4, ERCC3, TMEM37, LRP2, SCN1A, WDR33, IFT70A

Column: 12885_2016_2899_MOESM14_ESM.xlsx-CBS_Amp_Del-Unnamed_182
Genes (11): CARF, ABI2, SUMO1, NBEAL1, WDR12, FAM117B, ICA1L, CYP20A1, NOP58, RAPH1, BMPR2

Column: 12885_2016_2899_MOESM14_ESM.xlsx-CBS_Amp_Del-Unnamed_183
Genes (274): PER2, FN1, PTMA, STRADB, ALS2, CATSPERT, SERPINE2, BCS1L, MAP2, CYP27A1, PPP1R7, NGEF, TMEM169, PSMD1, TMBIM1, LRRFIP1, RAMP1, SLC16A14, PRLH, CTLA4, DNER, SP140, KCNJ13, MTERF4, PASK, UGT1A1, CNPPD1, GPC1, RUFY4, CRYGA, MARCHF4, OR6B2, SMARCAL1, AGXT, CHRND, CHPF, AGAP1, INHA, MLPH, DGKD, FAM117B, DAW1, WDR12, RAB17, KLF7, IKZF2, PNKD, CAB39, IFT54, BZW1, ZFAND2B, DTYMK, AAMP, WDFY1, EIF4E2, DIS3L2, CPS1, ADAM23, PDE6D, ZDBF2, MPP4, UGT1A6, FZD5, ASB1, FARSB, METTL21A, NIF3L1, CNOT9, ASIC4, EPHA4, CCL20, STK16, CXCR2, AGFG1, TEX44, HDLBP, ECEL1, RAPH1, NUCLEOLIN, ILKAP, NRP2, STK36, CASP8, SUMO1, AQP12B, EEF1B2, PIKFYVE, MOGAT1, ALPG, UGT1A9, ATG9A, THAP4, NBEAL1, COL4A3, CASP10, COPS9, FLACC1, CTDSP1, TUBA4A, FZD7, SP110, PAX3, GPR35, ERBB4, ICOS, IGFBP2, ARPC2, CRYGD, MYL1, SLC19A3, UGT1A10, SCLY, MDH1B, UGT1A4, CRYGC, PPIL3, TNS1, MFF, IGFBP5, HYCC2, NOP58, SNED1, ANKZF1, AQP12A, NEU4, UGT1A3, ANO7, CDK5R2, FASTKD2, SPEG, CMKLR2, BARD1, CCNYL1, IDH1, PLCD4, VIL1, TRPM8, PECR, CFAP65, NMUR1, CATIP, FARP2, CHRNG, GAL3ST2, ZNF142, DYTN, SPAG16, FEV, RPE, ITM2C, STK11IP, DES, PTH2R, DNPEP, SPHKAP, NDUFB3, COPS7B, GLB1L, TIGD1, CRYGB, NHEJ1, UGT1A8, SLC23A3, HJURP, CAPN10, STK25, RHBDD1, FAM124B, HDAC4, OTOS, SNORC, SAG, NEU2, SP100, COL4A4, ATG4B, CPO, ATIC, ACADL, GPBAR1, USP40, KIF1A, ICA1L, TRAK2, WNT6, DOCK10, CYP20A1, PID1, HTR2B, CARF, PDCD1, SH3BP4, TMEM198, GPR55, PLEKHM3, KANSL1L, SPP2, CD28, ACSL3, MREG, KCNE4, DUSP28, SLC4A3, GIGYF2, RPL37A, MAB21L4, ING5, TM4SF20, SCG2, ABI2, ORC2, ALPI, PRKAG3, NDUFS1, CLK1, CUL3, EFHD1, ARL4C, DNAJB2, RBM44, LANCL1, RNF25, B3GNT7, NPPC, ARMC9, D2HGDH, ANKMY1, GBX2, NYAP2, IRS1, ABCB6, ACKR3, DRC11, WNT10A, BOK, GMPPA, TNP1, CREB1, ABCA12, COPS8, CDK15, ALPP, ASB18, ESPNL, UGT1A5, HES6, TMEM237, UNC80, SGPP2, CFLAR, USP37, KLHL30, MRPL44, SLC11A1, TTLL4, PTPRN, NDUFA10, UGT1A7, XRCC5, TRIP12, RETREG2, IHH, CRYBA2, AP1S3, OR6B3, OBSL1, FBXO36, RNPEPL1, UBE2F, PARD3B, INPP5D, BMPR2, ATG16L1, COL6A3

Column: 12885_2016_2899_MOESM14_ESM.xlsx-CBS_Amp_Del-Unnamed_184
Genes (10): PDCD1, GAL3ST2, THAP4, BOK, DTYMK, ATG4B, STK25, D2HGDH, NEU4, ING5

Column: 12885_2016_2899_MOESM14_ESM.xlsx-CBS_Amp_Del-Unnamed_185
Genes (14): CRBN, GRM7, SUMF1, BHLHE40, CNTN4, TRNT1, CHL1, ARL8B, EDEM1, IL5RA, CNTN6, SETMAR, LRRN1, ITPR1

Column: 12885_2016_2899_MOESM14_ESM.xlsx-CBS_Amp_Del-Unnamed_188
Genes (258): WDR82, CNTN3, ZNF197, TCTA, SYNPR, ARF4, TMF1, CYP8B1, STIMATE, SCAP, ACY1, DNASE1L3, INKA1, LMOD3, FAM107A, ATXN7, HESX1, ACTR8, PDHB, CACNA2D2, IHO1, ARHGEF3, FEZF2, RBM6, LRTM1, NEK4, SEMA3F, ALAS1, EXOSC7, PDE12, NBEAL2, PRICKLE2, CLEC3B, CAMKV, TNNC1, SHQ1, PROK2, KLHDC8B, STAB1, C3orf18, SHISA5, PCBP4, SELENOK, DUSP7, GMPPB, CAMP, KBTBD8, GNAI2, SLC25A26, AMT, RRP9, BSN, CSPG5, CDCP1, ABHD14B, IP6K1, NICN1, DCAF1, GPR62, CCR1, MON1A, HEMK1, ATRIP, MAGI1, HYAL3, ASB14, LRRC2, TRAIP, HYAL2, RYBP, TASOR, BAP1, CRIPTO, TMIE, PRSS50, FHIT, TCAIM, LRIG1, ZNF35, GRM2, PARP3, EOGT, MITF, CCR2, IL17RB, IQCF1, PDZRN3, FRMD4B, MAPKAPK3, ZDHHC3, PHF7, WDR6, SPATA12, CDC25A, CXCR6, MAP4, TLR9, TMEM42, ZNF502, HIGD1A, XCR1, RNF123, SLC25A20, KIAA1143, GLYCTK, CCR5, PRKAR2A, CCR3, CYB561D2, TAFA4, TMA7, ERC2, TAFA1, TMEM158, CCR9, RFT1, TREX1, ZNF660, PTPRG, KCTD6, CACNA1D, RHOA, TMEM115, COL7A1, UBA7, DOCK3, GPR27, CCDC51, TWF2, NCKIPSD, TMEM89, MST1, FOXP1, ZNF589, ITIH1, DNAH12, RASSF1, FLNB, MUSTN1, UCN2, USP19, MST1R, CCDC66, POMGNT2, LTF, USP4, FAM3D, RPL29, TGM4, ZMYND10, SETD2, DENND6A, ZNF445, SLC26A6, KLHL18, SEMA3G, CFAP20DC, ITIH4, LAMB2, ANO10, ABHD5, RAD54L2, TKT, ZNF662, SEMA3B, SFMBT1, LIMD1, CACNA2D3, NPRL2, LZTFL1, PXK, ELP6, PBRM1, IMPDH2, PLXNB1, MYL3, PTPN23, P4HTM, DALRD3, RBM15B, GPX1, PRKCD, FYCO1, ROBO2, ACOX2, ZNF501, AMIGO3, GBE1, PPM1M, ZKSCAN7, CELSR3, SLMAP, DCP1A, ADAMTS9, PPP4R2, TEX264, SACM1L, IQCF2, MANF, GLT8D1, LARS2, LSMEM2, C3orf62, HYAL1, CHDH, NDUFAF3, FBXW12, RPP14, NISCH, POC1A, ARIH2, CADPS, DAG1, KIF15, WNT5A, THOC7, UQCRC1, CCDC12, SLC6A20, IP6K2, SMARCC1, SNRK, DHX30, ABHD6, APEH, CCRL2, RTP3, ALS2CL, KIF9, CISH, NT5DC2, IQCF3, ROBO1, PFKFB4, ABHD14A, SPINK8, IFRD2, SLC38A3, NME6, EIF4E3, CCDC71, RBM5, GNL3, SUCLG2, TUSC2, APPL1, CEP15, PTH1R, IL17RD, ITIH3, SPCS1, QRICH1, GXYLT2, DNAH1, ARL6IP5, PSMD6, GNAT1, UBA3

Column: 12885_2016_2899_MOESM14_ESM.xlsx-CBS_Amp_Del-Unnamed_192
Genes (16): TMEM175, ZNF718, MYL5, GAK, DGKQ, SLC26A1, PCGF3, IDUA, ZNF595, PDE6B, ATP5ME, ZNF721, ZNF141, PIGG, SLC49A3, CPLX1

Column: 12885_2016_2899_MOESM14_ESM.xlsx-CBS_Amp_Del-Unnamed_193
Genes (21): RBPJ, ZCCHC4, SLIT2, GBA3, PCDH7, CCDC149, SLC34A2, PI4K2B, CCKAR, STIM2, SOD3, LGI2, PPARGC1A, ADGRA3, ANAPC4, TBC1D19, ARAP2, KCNIP4, PACRGL, DHX15, SEPSECS

Column: 12885_2016_2899_MOESM14_ESM.xlsx-CBS_Amp_Del-Unnamed_197
Genes (4): UGT2B10, UGT2B15, UGT2B17, TMPRSS11E

Column: 12885_2016_2899_MOESM14_ESM.xlsx-CBS_Amp_Del-Unnamed_199
Genes (149): NKX6-1, TRAM1L1, C4orf36, PPM1K, PDLIM5, ADH1C, CFI, BMPR1B, EIF4E, DAPP1, LRIT3, MTTP, DDIT4L, ADH4, NUDT9, ABRAXAS1, ADH1A, ATOH1, OSTC, MRPS18C, IL21, HELQ, HSD17B13, NPNT, CASP6, PLAC8, BANK1, SNCA, TSPAN5, HERC5, DKK2, GPRIN3, BDH2, DSPP, ETNPPL, BBS7, TRPC3, SPRY1, IL2, SMIM43, UGT8, TET2, NUDT6, MYOZ2, LAMTOR3, GSTCD, CAMK2D, WDFY3, GRID2, MMRN1, DMP1, PAPSS1, COQ2, HPSE, CXXC4, TNIP3, CDS1, ELOVL6, SLC9B2, FGF2, IBSP, SEC24B, GAR1, PRDM5, H2AZ1, AIMP1, ANXA5, RPL34, PTPN13, PLA2G12A, PDHA2, ADH7, TIGD2, HERC6, ADH1B, NDST4, QRFPR, ENPEP, COPS4, CCNA2, ADH6, STPG2, UBE2D3, PPA2, UNC5C, MAPK10, HERC3, SYNPO2, C4orf17, MEPE, MAD2L1, TRMT10A, KLHL8, CYP2U1, HADH, SLC10A6, CISD2, LEF1, FABP2, CENPE, MCUB, DNAJB14, AFF1, ABCG2, NDNF, EXOSC9, SLC39A8, ARHGAP24, NAP1L5, RAP1GDS1, NFKB1, FAM13A, USP53, PRSS12, AP1AR, PPP3CA, SEC24D, FAM241A, INTS12, ADAD1, ALPK1, NEUROG2, SMARCAD1, RRH, LARP7, ANK2, COL25A1, PDE5A, TACR3, BBS12, NDST3, PITX2, SPARCL1, ZGRF1, BLTP1, METAP1, PKD2, HSD17B11, ARSJ, SPP1, AFG2A, SGMS2, EMCN, SLC9B1, MANBA, ADH5, TIFA, EGF, PIGY
